Source: Rummagene, which extracts columns of genes from supplementary tables. Genes are given as human symbols even where the study used another organism, and not in the table's order.

Genes (5): MAP1A, STING1, ERBB3, BCL2L1, CCNA2
Column: tlcr-14-06-2210.nxml-Table_1-Genes

Paper: PMC12261378
